Source: Rummagene, which extracts columns of genes from supplementary tables. Genes are given as human symbols even where the study used another organism, and not in the table's order.

Genes (908): AARS1, ABCE1, ABCF1, ABHD10, ACAA2, ACADVL, ACAT1, ACLY, ACO1, ACO2, ACOT13, ACOT2, ACOT7, ACTN1, ACTN4, ACTR2, ACTR3, ADAR, ADH5, ADK, AHCY, AHNAK, AHNAK2, AHSA1, AIMP2, AK2, AK3, AKR1A1, AKR1B1, AKR1C3, ALDH18A1, ALDH7A1, ALDH9A1, ALDOA, ALDOC, ALYREF, ANP32A, ANP32B, ANP32E, ANXA1, ANXA2, ANXA3, ANXA4, ANXA5, ANXA6, ANXA7, AP1G1, AP2A1, AP2B1, AP2M1, APEX1, API5, APRT, ARCN1, ARHGDIA, ARPC1B, ARPC2, ARPC3, ARPC4, ATIC, ATL2, ATP5F1A, ATP5F1B, ATP5F1D, ATP5IF1, ATP6V1B2, ATP6V1H, BAG2, BANF1, BASP1, BCAM, BCAT2, BCCIP, BCLAF1, BLVRA, BOLA2, BRF1, BTF3, BUB3, BZW1, C19orf33, C1QBP, CAD, CALR, CALU, CAND1, CANX, CAP1, CAPG, CAPN2, CAPNS1, CAPRIN1, CAPZA1, CAPZA2, CAPZB, CARM1, CAST, CAT, CAVIN1, CAVIN2, CBR1, CBX3, CBX5, CCAR1, CCAR2, CCDC6, CCT2, CCT3, CCT4, CCT5, CCT6A, CCT7, CCT8, CD2AP, CD44, CDA, CDC37, CDC42, CDH1, CENPE, CFL1, CFL2, CHCHD2, CHMP1B, CHMP4B, CIRBP, CKB, CLIC1, CLTA, CLTC, CMBL, CMPK1, CNBP, CNN2, CNN3, CNP, CNPY2, COLGALT1, COPA, COPB1, COPB2, COPE, COPG1, COPS2, CORO1B, CORO1C, COTL1, COX5A, COX6B1, CPSF6, CRKL, CROCC, CS, CSE1L, CSNK2A1, CSNK2A2, CSNK2B, CSRP1, CSTB, CTBP1, CTNNA1, CTNND1, CTSA, CTSB, CTSD, CTTN, CYCS, DAP, DARS1, DBI, DBN1, DCPS, DCTN2, DDB1, DDT, DDX1, DDX17, DDX21, DDX39B, DDX3X, DDX46, DDX5, DDX6, DFFA, DHX15, DHX9, DIAPH1, DKC1, DLAT, DLD, DLST, DNAJA2, DNAJB11, DNAJC8, DNMT1, DNPH1, DPYSL2, DPYSL3, DSG2, DSTN, DYNC1H1, DYNLL1, DYNLL2, ECH1, ECHDC1, ECHS1, ECI1, EDF1, EEF1A2, EEF1B2, EEF1D, EEF1G, EEF2, EFHD2, EFTUD2, EIF2S1, EIF2S2, EIF3A, EIF3B, EIF3D, EIF3E, EIF3F, EIF3G, EIF3H, EIF3I, EIF3J, EIF3K, EIF3L, EIF3M, EIF4A1, EIF4A2, EIF4A3, EIF4B, EIF4E, EIF4G1, EIF4H, EIF5, EIF5A, EIF6, ELAVL1, ELOB, ELOC, EMG1, ENAH, ENO1, ENO2, EPRS1, ERAP1, ERBIN, ERH, ERO1A, ERP29, ESD, ETF1, ETFA, ETFB, ETHE1, EWSR1, EZR, FARSA, FASN, FAU, FDPS, FDX1, FEN1, FERMT2, FH, FKBP1A, FKBP2, FKBP3, FKBP4, FKBP5, FLNA, FLNB, FLNC, FSCN1, FUBP1, FUS, FXR1, G3BP1, G3BP2, G6PD, GABARAPL2, GABRA6, GALE, GANAB, GAPDH, GARS1, GART, GDI2, GET3, GFPT1, GGH, GIPC2, GLO1, GLS, GLUD1, GMFB, GMPS, GNB1, GNPNAT1, GOT1, GOT2, GPI, GPS1, GRHPR, GRPEL1, GRWD1, GSPT1, GSR, GSS, GSTM3, GSTO1, GSTP1, GSTZ1, GTF2F1, H1-0, H1-2, H1-4, H1-5, H4C1, HABP2, HADH, HADHA, HADHB, HAT1, HCFC1, HDAC2, HDGF, HDGFL2, HDHD5, HDLBP, HEXB, HIBADH, HIBCH, HINT1, HINT2, HMGA1, HMGB1, HMGB3, HMGCL, HMGN2, HNRNPA0, HNRNPA1, HNRNPA2B1, HNRNPA3, HNRNPAB, HNRNPC, HNRNPD, HNRNPDL, HNRNPF, HNRNPH1, HNRNPH2, HNRNPH3, HNRNPK, HNRNPL, HNRNPLL, HNRNPM, HNRNPR, HNRNPU, HP1BP3, HPRT1, HSP90AA1, HSP90AB1, HSP90B1, HSPA2, HSPA4, HSPA5, HSPA8, HSPA9, HSPB1, HSPD1, HSPE1, HSPH1, HYOU1, IAH1, IARS1, IARS2, IDH1, IDH2, IDH3A, ILF2, ILF3, IMPDH2, IPO5, IPO7, IQGAP1, ISOC2, ITGB1, IVD, JPT1, KANK3, KARS1, KATNAL2, KHDRBS1, KHSRP, KPNA4, KPNB1, KRT18, KTN1, KYNU, L2HGDH, LACTB2, LAP3, LARS1, LASP1, LDHA, LDHB, LGALS1, LGALS3, LIMA1, LMAN2, LMNA, LMNB1, LMO7, LONP1, LPP, LRPAP1, LRPPRC, LSM2, LSM8, LTA4H, LUC7L2, LUC7L3, LYAR, MAP4, MAPRE1, MARS1, MAT2A, MCM2, MCM3, MCM4, MCM5, MCM6, MCM7, MDH1, MDH2, MESD, METTL1, MIF, MINPP1, MRPL12, MSN, MTA2, MTHFD1, MTPN, MTREX, MUC1, MVP, MYBBP1A, MYDGF, MYH10, MYH14, MYH9, MYL6, MYO18A, MYOF, NAA15, NAA50, NAMPT, NANS, NAP1L1, NAP1L4, NAPRT, NARS1, NASP, NAXE, NCBP1, NDRG1, NDUFAB1, NEDD8, NENF, NIBAN2, NIP7, NIPSNAP2, NIPSNAP3A, NME1, NME2, NNMT, NOLC1, NONO, NOP16, NPC2, NPEPPS, NPLOC4, NPM1, NQO1, NSF, NSUN2, NUCB1, NUCKS1, NUCLEOLIN, NUDT21, NUDT5, NUMA1, NUP93, NUTF2, NXN, OAT, OGDH, OLA1, OTUB1, OXCT1, P4HA1, P4HB, PA2G4, PABPC1, PABPN1, PAFAH1B1, PAFAH1B2, PAICS, PAIP1, PALM2AKAP2, PARK7, PARP1, PCBD1, PCBP1, PCNA, PDCD5, PDCD6IP, PDIA3, PDIA4, PDIA6, PDXK, PEBP1, PEPD, PFDN2, PFDN5, PFKL, PFKP, PFN1, PFN2, PGAM1, PGD, PGK1, PGM1, PHGDH, PHPT1, PITRM1, PKM, PLCH1, PLEC, PLIN3, PLOD2, PLS3, PML, PMPCA, PNP, PPA1, PPA2, PPIA, PPIB, PPM1G, PPP1CA, PPP1CB, PPP1R12B, PPP1R15A, PPP2CA, PPP2R1A, PPP2R2A, PPP4R3A, PRDX1, PRDX2, PRDX3, PRDX4, PRDX5, PRDX6, PRKAR1A, PRKCSH, PRKDC, PRKX, PRMT1, PRPF19, PRPF4, PRPS1, PSAP, PSAT1, PSMA1, PSMA2, PSMA3, PSMA4, PSMA5, PSMA6, PSMA7, PSMB1, PSMB2, PSMB3, PSMB4, PSMB5, PSMB6, PSMB7, PSMC1, PSMC2, PSMC3, PSMC4, PSMC5, PSMC6, PSMD1, PSMD11, PSMD12, PSMD13, PSMD14, PSMD2, PSMD3, PSMD4, PSMD5, PSMD6, PSMD7, PSMD8, PSME1, PSME3, PSPC1, PTBP1, PTGES2, PTGES3, PTGR1, PTMA, PTPN1, PTPN11, PTRHD1, PUF60, PXN, PYCR1, PYCR2, PYGB, PYGL, QARS1, RAB14, RAB1A, RACK1, RAD23B, RAN, RANBP1, RARS1, RBBP4, RBM8A, RBMX, RCC2, RCN1, RCN2, RDX, RECQL, RHEB, RIDA, RNH1, RNMT, RNPEP, RO60, RPA3, RPL10, RPL10A, RPL11, RPL12, RPL13, RPL13A, RPL14, RPL15, RPL17, RPL18, RPL18A, RPL19, RPL21, RPL22, RPL23, RPL23A, RPL24, RPL27, RPL27A, RPL28, RPL29, RPL3, RPL30, RPL31, RPL32, RPL34, RPL35, RPL35A, RPL36, RPL37, RPL4, RPL5, RPL6, RPL7, RPL7A, RPL8, RPL9, RPLP0, RPLP1, RPLP2, RPRD1B, RPS10, RPS11, RPS12, RPS13, RPS14, RPS15, RPS15A, RPS16, RPS17, RPS18, RPS19, RPS2, RPS20, RPS21, RPS23, RPS24, RPS25, RPS26, RPS27A, RPS28, RPS3, RPS3A, RPS4X, RPS5, RPS6, RPS7, RPS8, RPS9, RPSA, RRBP1, RRP9, RSL1D1, RTCB, RTN4, RTRAF, RUVBL1, RUVBL2, S100A10, S100A11, S100A13, S100A16, S100A6, SAE1, SAFB, SCFD1, SCRN1, SDHA, SEC13, SEPHS1, SEPTIN2, SEPTIN7, SEPTIN9, SERBP1, SERPINH1, SET, SF1, SF3A1, SF3A3, SF3B1, SF3B2, SF3B3, SF3B6, SFN, SFPQ, SH3BGRL3, SHMT1, SHMT2, SKP1, SMU1, SNAP29, SND1, SNRNP200, SNRNP70, SNRPA, SNRPA1, SNRPC, SNRPD2, SNRPD3, SNRPE, SOD1, SOD2, SPTAN1, SPTBN1, SQOR, SQSTM1, SRP14, SRP54, SRP68, SRP9, SRRM1, SRRT, SRSF1, SRSF11, SRSF3, SRSF4, SRSF5, SRSF7, SSB, SSBP1, SSRP1, STAT1, STAT3, STIP1, STMN1, STRAP, SUB1, SUSD2, SYNCRIP, TAF15, TAGLN2, TALDO1, TARDBP, TARS1, TBCA, TCEA1, TCOF1, TCP1, TFG, TFRC, TGM2, THOP1, THRAP3, TJP2, TKT, TLN1, TMA7, TMED10, TMOD3, TMSB10, TMSB4X, TNPO1, TOP1, TPD52L2, TPI1, TPM1, TPM3, TPM4, TPR, TPT1, TRA2B, TRAP1, TRIM28, TRIP10, TRIR, TSLIG3B, TSN, TSR1, TTN, TUBA1C, TUBA4A, TUBB, TUBB3, TUBB4B, TUBB6, TUBB8, TUFM, TWF1, TXN, TXN2, TXNDC12, TXNDC17, TXNDC5, TXNRD1, TXNRD2, TYMP, U2AF2, UAP1, UBA1, UBA2, UBAP2L, UBE2I, UBE2L3, UBE2M, UBE2N, UBLCP1, UBQLN1, UCHL1, UFD1, UGDH, UGGT1, UGP2, UNC45A, UPP1, UQCRH, USP14, USP5, UTS2, VAPA, VARS1, VASP, VAT1, VBP1, VCL, VCP, VDAC2, VIM, VPS26A, VPS35, WARS1, WDHD1, WDR1, WDR11, WDR82, XPO1, XPO7, XRCC5, XRCC6, YARS1, YBX1, YWHAB, YWHAE, YWHAG, YWHAH, YWHAQ, YWHAZ, ZNF207, ZRANB2, ZYX
Column: mmc3.xlsx-Heatmap_data-Gene_Group
Caption: Table S2. Cellular thermal shift assay for evaluating SU086 targets in cells, related to Figure 5The table represents the list of proteins and raw data shown in Figure 5A

Paper: PMC8861828
